Paper: PMC8799589
Source: Rummagene, which extracts columns of genes from supplementary tables. Genes are given as human symbols even where the study used another organism, and not in the table's order.

Column: 12015_2021_Article_10269.nxml--Gene
Caption: RNA was extracted from hAEC monocultures (**1**)  List of the genes evaluated for expression changes by RT-qPCR and associated primer forward and reverse sequencesIL4IL6IL8IL10HLA-GHLA-ESTAT1STAT3JAK1JAK2NFKB1RPLP0EIF2B1Nfkb1Rplp1Bcl2Actb
Genes (13): IL10 IL4 STAT1 IL6 NFKB1 EIF2B1 STAT3 JAK1 HLA-G JAK2 CXCL8 RPLP0 HLA-E
